Source: Rummagene, which extracts columns of genes from supplementary tables. Genes are given as human symbols even where the study used another organism, and not in the table's order.

Genes (5): AQP7, IFI27L2, LRRC40, ORM1, TNC
Column: 12863_2019_760_MOESM4_ESM.doc-0-Gene_name
Caption: The sequences of the primers used in this study are presented in Additional file **4**  Table S3.. The primers used for the qPCR analysis. (DOC 29 kb)

Genes (39): ALDH1L1, AQP7, BCL3, CEP290, CFH, COL4A5, COL8A1, DHDH, EXT1, FOS, FSTL1, GLYAT, GSTA1, IFI27L2, KLKB1, LRRC31, LRRC40, MX1, MYOC, ORM1, PDLIM2, PFKFB1, POC1B, PRLR, RCAN1, RHBG, RIGI, RNF144B, ROCK2, RPL10A, RXRG, SCN2B, SLC45A3, SLC51B, TCTN3, TECPR1, THBS1, TNC, TUBA4A
Column: 12863_2019_Article_760.nxml--Gene_symbol
Caption: total of 50 genes were identified as DEGs (OG group versus LG group) (Table **4**)  Differentially expressed genes in overgrazing group compared to light grazing groupSCN2BUGT2B31IFI27L2COL4A5ROCK2ORM1GLYATCEP290C1ORF85TCTN3PRLREXT1THBS1GSTA1DDX58RHBGALDH1L1LRRC40PFKFB1MX1RCAN1COL8A1RNF144BFOSRXRGSULT3A1LRRC31CYP4A6AQP7FSTL1KLKB1DHDHTNCBCL3HOPSLC45A3POC1BRPL10AMYOCPDLIM2CFHTECPR1TUBA4ASLC51B

Paper: PMC6610972
